Paper: PMC6923804
Gene lists read by software from the paper's tables and supplementary files (Rummagene). Names were converted to human gene symbols, whatever the organism studied; row order is not kept.

Column: PRP2-7-e00535.nxml--Target
Caption: for the treatment of various neoplasias, including both hematologic malignancies and solid tumors (Table **2**)  Therapeutic mAbs used for anticancer therapyCD52VEGFCD33HER2CD30EGFRCTLA‐4CD20PD‐L1CD19PD‐1CD38GD2SLAMF7
Genes (9): CD19 ERBB2 TNFRSF8 CD33 CD52 VEGFA EGFR CD38 SLAMF7
